Paper: PMC6885833
Source: Rummagene, which extracts columns of genes from supplementary tables. Genes are given as human symbols even where the study used another organism, and not in the table's order.

Column: 2408348.f1.xlsx-survival-Table_S1_the_survival_analysis_results_of_the_289_DEGs
Caption: Table S1: the survival analysis results of the 289 DEGs  Click here for additional data file
Genes (289): CD70, VSIG1, CTNNA2, FGF7, DES, GLIPR2, PRELP, CD3E, CD48, SLA, CLEC4E, CRYBB1, TNFRSF8, CHRNA1, CD5L, CRTAM, PTPRC, HSPB2, MARCO, CDH3, TESPA1, DUOX2, TPSB2, SCARA5, WNT10A, AIM2, BMP5, HTRA4, TMEM158, SLAMF8, ADAM28, C7, KLHL6, CLEC1B, MXRA5, ITGA4, MNDA, CLEC12A, ADGRE2, IL13RA2, CD37, CDH11, TMEM119, GPR174, KCNN4, CLEC7A, STAB2, CALHM6, ZNF683, RHBDL3, SUSD5, FCGR1A, STAP1, ADAM33, CEACAM6, CD163, XCR1, CD3G, FCRLA, SFRP1, SPN, MMP12, DCN, TFEC, MAMDC2, BTLA, EMILIN1, TIMD4, MYL9, LCK, THEMIS, TLR8, P2RX1, PI16, CXCR2, GPNMB, ANK2, PAGE4, GALNT5, FBLN2, SVEP1, MS4A6A, FCMR, CD80, HAND2, EMB, OMD, LY9, SIGLEC14, RAB33A, CDH17, CCL21, TAGAP, SIRPB2, STMN2, CD6, PI3, DUOXA2, TCL1A, RGSL1, DCLK1, RHBG, MYEOV, WNT2, HLA-DQA1, KLK4, CADM3, GABRP, PLEKHS1, CR2, FAM163B, CCBE1, TWIST1, MAP1LC3C, KCNA3, MMP7, MMP2, CHIT1, SLAMF7, CD5, CD226, TNC, FYB1, TRARG1, JCHAIN, ALOX5AP, IGFN1, FABP3, CLEC4G, TMPRSS4, RASSF2, SLAMF6, SHISA3, CLMP, PODNL1, NFAM1, SELPLG, CLEC9A, SIRPB1, ICAM3, HAS1, PODN, FPR3, PDPN, ADGRB2, IL21R, TNNT3, WDR86, WDFY4, CR1, TNFSF13B, SIGLEC7, CD2, COX7A1, CXCL14, GAPT, CXCR1, MFAP4, TLR7, PLA2G2D, C16orf54, CCR7, FPR1, ISLR, LRRC15, PRUNE2, RUNX2, CELF2, AOAH, HLA-DQA2, CRHBP, CD177, FCRL3, ARHGAP15, OMG, HCLS1, ADAMDEC1, FAP, GPBAR1, EPB41L3, GZMK, UBASH3A, CD84, GPR132, P2RY12, LILRB4, PTGS2, DOCK2, PTGIS, EVI2B, GBP5, CD53, IL7R, PLN, CD40LG, PTN, CXCL9, SRPX, CALB2, CD52, FGL2, ACKR1, CCL22, P2RY13, TNFSF8, GPR84, PLAU, NLRP3, CHI3L2, ACTN2, LOXL1, SIGLEC10, CRTAC1, PLAC9, CCR5, SH2D1A, VSIG4, CFP, LILRA4, PDCD1LG2, MS4A1, IL10, CYBB, NMNAT2, SAMSN1, CCL19, CCDC80, SFTA2, SELL, BHLHE22, CSF2RB, ITGB6, GAL3ST4, ITK, GPM6A, GPRC5A, TNFRSF13C, CILP, HAVCR2, CCN5, SACK1E, IKZF1, DAPP1, HLA-DOA, DNAJC5B, CXCR6, CD69, KLK10, RASL10B, IL11, LUM, HAPLN3, ADRA2A, PLAC8, GPR65, MS4A7, APOBEC3C, CD22, MOXD1, IL2RA, BANK1, HBD, RASGRP1, CD79A, C16orf89, MAL, GPR68, CD96, CCR4, MAP1A, AEBP1, PRKCQ, ADGRE1, OSM, SIGLEC8, CCL11, CHRDL1, NDNF, CD1B, FCER2, INMT, DPT, STRA6, GAS1, TPSAB1, GPR183, CAMK4, CTSK, GFPT2
